Source: Rummagene, which extracts columns of genes from supplementary tables. Genes are given as human symbols even where the study used another organism, and not in the table's order.

Genes (58): ABHD18, ADIPOR1, AHSP, AOAH, APEX1, ARLN, ATG16L2, ATP5MG, BSG, CAVIN2, CCL3L1, CD247, CRISPLD2, DENND4A, DGLUCY, EIF1AY, EIF2S3B, EIF4G2, ELOB, EMP3, EVI2B, FCER2, FCRL2, GADD45B, H2BC17, HAL, HBA1, HK3, HLA-DRB5, HLA-E, ITGAX, JUNB, KLF4, LTA4H, LYL1, MAX, MME, MMP9, MX2, NAGK, NBPF12, NBPF26, NT5C3A, PGD, PPM1A, RALGPS2, RPS3, S100P, SLFN5, SORL1, SOX6, STRADB, TMEM50A, TSC22D4, UTY, VMP1, VNN2, ZEB2
Column: jad-101-jad240174.nxml-Table_1-770_Gene_signature

Genes (57): ANXA11, ARF6, CD226, CR1, CRIP1, CSF1R, CSF3R, DCUN1D1, DICER1, EPB42, FBXL13, FBXL5, FPR1, GNA13, GNAI2, GNAS, GZMA, H1-0, HLA-DRA, HYCC2, IFITM1, JUND, LAP3, LILRA3, LST1, MUC20, N4BP2L2, NBEAL2, NINJ2, OAZ1, OST4, PADI4, PITHD1, PLXNB2, PRP4K, PTBP3, PTGS1, RGPD1, RPL35A, RPS27, RSRP1, S100A12, SELL, SEPTIN7, SLC25A39, SLC2A3, SOCS3, SPOCK2, SRGN, TCEA1, TMCO1, TNFSF13B, TPT1, TRIM25, VAMP3, YPEL3, ZBTB1
Column: jad-101-jad240174.nxml-Table_1-Unnamed_1

Genes (60): ACTB, ALAS2, ARHGAP9, ATF6B, BTG2, CA4, CD37, CD46, CD68, CDC34, CDC50A, CEP85L, CFD, CMTM6, CXCR1, DUSP1, ELF1, FLNA, FOS, FPR2, GBP2, GCA, GZMH, H4C5, HNRNPH1, IFI30, IGF2R, IRF1, ISG15, MAP2K3, MYL12B, NAGA, PI3, PIM2, PPM1F, RBM38, RFK, RGS2, RPL23, RPL3, RPS23, SERPINA1, SIRPB1, SLC35A2, SLC35H1, SRRM2, TCF7, TCL1A, THEMIS2, TIMM10, TMOD1, TNFRSF10C, TPST1, TUBA1A, UBALD2, UBE2H, UBE2O, VSIR, WLS, WSB1
Column: jad-101-jad240174.nxml-Table_1-Unnamed_2

Genes (57): ATP6V0E1, CA1, CARD8, CCR7, CD58, CD79A, CFL1, CISD2, CMPK2, DDX39B, EIF2AK1, FECH, FOLR3, GABARAPL2, GZMB, HAGH, HCK, IFIT1, ITGAM, ITGB1, ITGB2, JAK1, LDHB, MARCHF8, MNDA, MPIG6B, MSR1, MXI1, NCF2, NPIPB11, NPM1, OAS3, OGA, OGFRL1, OPTN, PARP1, PFN1, POTEJ, PRKAR1A, PYCARD, RGS10, RGS18, RPIA, RPL26, S100B, SERF2, SERPING1, SPOPL, SRGAP2, STAT1, TAPBP, TMSB10, UHMK1, UIMC1, USP12, WNK1, ZFAND6
Column: jad-101-jad240174.nxml-Table_1-Unnamed_3

Genes (57): AMD1, ARHGDIB, ATP6V0C, BCL2, BTNL3, CD3E, CD5, CD53, CD8A, CTSS, CXCL8, CYP4F3, DDX3Y, DDX5, EMC3, FCAR, FGFR1OP2, FMN1, FOXO4, GNLY, HLA-DRB4, HNRNPA1, HNRNPD, IFIT2, KDM5D, LCK, LPIN2, MAPK1, MKRN1, MYO1F, NBPF8, NPIPA1, OGT, PLEK2, PLEKHG2, RAB18, RHOQ, RPL21, RPS6, SCPEP1, SLC11A1, SLC38A1, SMG1, SMIM1, SPARC, SRP14, SRSF5, THNSL2, TLN1, TMEM176B, TRIM22, TYROBP, UBE2L6, USP4, VCF1, VIM, ZFC3H1
Column: jad-101-jad240174.nxml-Table_1-Unnamed_4

Genes (59): ACTN1, AGAP6, ALDOA, B2M, CD36, CSF2RB, CYP27A1, DEFA3, DENND2D, DGAT2, EPB41, FCGR2A, FTH1, FTL, GPR146, HLA-DRB1, HSPA8, IFI6, IGSF6, IL10RA, KDM5C, KLF1, LILRA4, LILRA5, LRP1, MMP25, MPEG1, MX1, MXD1, NCF4, NIBAN3, NLRC5, NMI, OCLN, ORMDL3, PABPC1, PHC2, PIP4K2A, PPBP, PPP3R1, RAB11FIP1, RAF1, RNF10, RPL12, RPS15A, RPS27A, SAT1, SEC14L1, SOD2, TAGLN2, TANK, TCIRG1, TM9SF2, TNFAIP8, TSPAN5, USP48, VCAN, XPO6, YWHAZ
Column: jad-101-jad240174.nxml-Table_1-Unnamed_5

Genes (55): ACSL1, ADGRE5, ADSS2, ALDH2, ANXA2, APOBEC3A, CALM2, CD22, CD300E, CD3D, CDC42, CHCHD2, COTL1, CST3, EGR1, FOSB, GATA1, GBP5, GNAQ, GNS, GPX1, H4C12, HBG1, HBM, IFIT1B, IFITM2, IL1R2, INSIG1, ITGA2B, JCHAIN, KCNJ15, LCP1, MANBA, MBNL1, MICAL2, MYL4, NACA2, PECAM1, PRF1, RAB2B, RASSF2, RPL4, RPL9, S100A4, SLC15A4, SLC25A28, SLC38A5, SLC7A5, STX7, TAF1D, TRIM58, TUBB1, UBN1, VPS8, YBX3
Column: jad-101-jad240174.nxml-Table_1-Unnamed_6

Genes (59): ACAP2, ACOX1, ADM, AQP9, AZU1, BCL2A1, BLVRB, CCL4L2, CD8B, CHI3L1, CRTAP, CTSB, CTSD, DDT, DGKA, FCGR3A, FCN1, FYN, GIMAP7, HCAR3, HLA-DRB3, HMOX1, HSPB1, KLRC2, LGALS3, LILRB3, LMBRD1, LMTK1, MAP4K1, MGME1, MT2A, MYL9, NBPF14, NQO2, PAK2, PINK1, PLSCR1, PNISR, PSMB9, RIOK3, RNASET2, RNF149, RPL18, SELENBP1, SF3B1, SH2D1B, SHISA4, SLC44A2, SMARCA2, SMCHD1, SNAP23, SRSF2, SULF2, TMEM164, VPS13B, XK, YBX1, ZNF417, ZNF83
Column: jad-101-jad240174.nxml-Table_1-Unnamed_7

Genes (57): AIF1, ALOX5AP, ARHGAP15, ARRDC3, BCL11B, CASP1, CD3G, CXCR2, DPM2, ESPN, F13A1, FAM117A, FBXW7, FCER1G, FCGR2C, GIMAP4, GMPR, HBZ, HLA-C, HLA-DQB1, HSPA6, IER5, IFI44, IFIT5, ITGB3, IVNS1ABP, M6PR, MDGA1, MED18, MGAM, MYZAP, NFAM1, NKX3-1, NPRL3, ODC1, ORAI2, OSTF1, PVALB, RESF1, RNF182, RPL13, RPL22, RPS4Y1, RSAD2, S100A11, SH3BGRL, SH3KBP1, SIRPA, SIRPB2, SLC6A8, STEAP4, STK17B, TBC1D10C, TFDP1, UBA52, VTI1B, WASHC1
Column: jad-101-jad240174.nxml-Table_1-Unnamed_8

Genes (58): ABCC4, ADGRE2, ADGRG3, ADTRP, ANXA1, APLP2, ARPC3, CD163, CPSF1, DMTN, EIF3L, EVI2A, FCGR1A, FCMR, FKBP8, FOXO3, GLRX5, HEBP1, HEMGN, HIPK3, HNRNPC, HSP90AB1, HVCN1, IDS, ISCA1, ITGAL, LITAF, MRC2, MSN, NBPF9, NPIPB4, NTSR1, NUP50, PGGHG, PLCB2, PPP1CB, PXN, RAC2, RAI2, RHOG, RNF11, RNF130, RPL23A, RPL36, RPS8, S100A8, SIGLEC10, SLC16A3, SP110, SRSF7, TMCC3, TOMM7, TPCN2, TREM1, TUBB2A, TXNIP, ZNF141, ZYX
Column: jad-101-jad240174.nxml-Table_1-Unnamed_9

Genes (57): ABI3, ACTG1, AGTRAP, AKR1E2, BCL6, BNIP3L, BST2, BTF3, C9orf78, CCL4, CCNI, CCR2, CMTM1, CNOT1, CORO1B, CYBB, FAM153A, FBXO7, FCGR3B, FYB1, GID4, H1-2, H2BC5, ICAM3, IER2, IQGAP1, KDM4C, KIF20B, KLF3, KRT14, LAMP2, LFNG, MGAT4A, MPP1, MS4A1, NKG7, NOSIP, NRGN, OSBP2, PILRA, PRDX6, PROK2, PTBP1, PTGS2, RHOH, RPL28, RPS20, RUNX3, SEC62, STAT6, TIMP2, TRIM10, TSC22D3, UBE2W, UCP2, YY1AP1, ZNF728
Column: jad-101-jad240174.nxml-Table_1-Unnamed_10

Genes (59): ANK1, APAF1, ASAH1, BZW1, C6orf62, CD33, CD6, CD74, CD83, DCAF12, DEFA1B, EFHD2, FGL2, FXYD5, GANC, GIMAP5, GSPT1, GUK1, GYPC, HDGF, IL6R, INKA2, JUN, KAT2B, LGALS2, LRRK2, LY6E, NBPF19, NUSAP1, OTUB1, P2RY13, PCED1A, PDZK1IP1, PGM5, PHOSPHO1, POTEF, PSMF1, R3HDM4, RAB31, RBBP4, RBM33, RBM39, RNF213, RPS16, RPS4X, S100A9, SH3BGRL3, SIGLEC9, SLC25A37, SMIM5, SPTB, STMP1, TAP2, TENT5C, TMCC2, TMEM154, TRANK1, UBXN6, VENTX
Column: jad-101-jad240174.nxml-Table_1-Unnamed_11

Genes (58): ABCA7, ABCB10, ACTB, AGO4, ALAS2, AP1S2, ARHGAP9, ARHGDIB, ARHGEF40, ARL6IP1, B2M, BCL2L1, BNIP3L, C9orf78, CD52, CDC42SE1, CEACAM4, CRIP1, CTDSP1, DEFA1, GUCD1, H1-4, HBA2, HLA-A, IFITM3, IGF2BP2, KCNE3, KRT5, LAPTM5, LEF1, LYZ, MDM4, MEFV, MIMS2, NCOA4, OR1S2, PAIP2, PIM1, PPDPF, PRR13, PSAP, RGCC, RPL19, RPS2, S100A6, SDCBP, SLC6A6, SRPRA, TCP11L2, TENM1, TMEM123, TMSB4X, TYMP, UBB, VCL, WASHC4, ZDHHC18, ZDHHC2
Column: jad-101-jad240174.nxml-Table_1-Unnamed_12

Genes (56): CSF3R, CTDSP1, DCAF12, DDX5, DEFA3, FCGR3A, FCMR, FPR1, FTL, GABARAPL2, GADD45B, GNAS, GNLY, GPX1, GYPC, HBA1, HBG1, HDGF, HLA-A, HLA-C, IFIT1, IGF2R, ITGB2, LST1, LYZ, MAP2K3, MGAM, MMP25, MNDA, MYO1F, NCF2, NKG7, NPRL3, PDZK1IP1, PGGHG, PIP4K2A, PRF1, PROK2, PSMF1, RFK, RNASET2, S100A6, S100A9, S100P, SEC62, SLC2A3, SORL1, TENT5C, TOMM7, TRIM22, TRIM58, UBB, VSIR, YBX1, YBX3, YWHAZ
Column: jad-101-jad240174.nxml-Table_1-Unnamed_13

Paper: PMC11492108
